Gene lists read by software from the paper's tables and supplementary files (Rummagene). Names were converted to human gene symbols, whatever the organism studied; row order is not kept.

Genes (7): IL6 IL1B PGK1 RPL19 GAPDH CXCL8 ACTB
Column: Table_1.DOCX-0-Gene
Caption: USA containing a biotinylated capture prove for 4 genes and four reference genes (Table **S1**)  Click here for additional data file

Paper: PMC6021520
